Gene lists read by software from the paper's tables and supplementary files (Rummagene). Names were converted to human gene symbols, whatever the organism studied; row order is not kept.

Genes (36): ADH1A, ADH4, AKR1B10, AKR1C1, AKR1C3, ALDOA, CAD, CYP2C9, DHDH, DTYMK, ENTPD2, ENTPD6, EPRS1, FLAD1, G6PD, GBA1, GLA, GYS2, LCAT, LPCAT1, ME1, NME1, PCK1, PFKP, PLA2G1B, POLD1, PRIM1, PSPH, PYCR1, RDH16, RDH8, RRM2, SRM, TK1, TXNRD1, TYMS
Column: peerj-08-9201-s004.docx-0-UCK2
Caption: significant genes associated with OS were obtained for further analysis (adjusted P < 0.05) (**Table S4**)  Summary of the significantly metabolism-related genes associated with OS  Click here for additional data file

Paper: PMC7258935
